Paper: PMC5337764
Gene lists read by software from the paper's tables and supplementary files (Rummagene). Names were converted to human gene symbols, whatever the organism studied; row order is not kept.

Column: IJMS-42-40.nxml--Putative_targets
Caption: significantly changed. Some miRNAs were chosen because of their reported roles in hematopoiesis mechanisms (**table 1**)  Selected hematopoietic miRNAs and their related putative targetsHOXA1CDK4, CDK6, MYBLMO2, NFI-Aactivin type I receptor ALK4KITETS-1, MEIS1MYBGATA1BMF, KLF13, Lin28ABCL2NFI-AHOXA5HBP1, FZD5, TPM1PROM1HOXA9
Genes (9): PROM1 KIT HOXA1 HOXA5 GATA1 BCL2 MYB HOXA9 NFIA
